Gene lists read by software from the paper's tables and supplementary files (Rummagene). Names were converted to human gene symbols, whatever the organism studied; row order is not kept.

Genes (143): ICA1L NIPAL3 FOLH1 CHRNA6 ADAM17 MYOT GMCL1 DUSP9 SETX CFAP418 FAM9B SYTL3 PHYHIPL USP32 RAMP1 SACK1H TMEM37 TBX1 SVEP1 BBS10 TBXT ELK1 CNPY1 ASXL2 PLA2G12B COMMD2 SIAH1 GASK1B TPD52L1 SLC35A3 IQCH ZNF442 DCAF16 MAST2 KMO ZNF610 CYP2E1 LYZL1 HAP1 RAD51D ZKSCAN8 C15orf62 TLE4 CNTN5 PHF1 DOK5 TPK1 ANKRD65 ABHD18 SOD3 ASIP KDELR1 C1orf159 MAFF HAND2 DAB1 PDE3A ARHGEF26 CCP110 NUP43 AZI2 MKS1 LAYN STAT2 CLDN9 CHN2 FOXA3 PGM2 STAM CNNM4 ZNF84 PDGFB DECR1 NSD1 DCAF12L2 ALG13 GK3 CDH3 METRNL SUPV3L1 IP6K3 SFR1 KIF22 ZNF317 PLCD3 C1QTNF2 C9orf50 CAVIN4 MYO3A ZNF26 CAPS2 CEP43 PRKAA1 CFAP210 C2CD4A SAMD13 TMEM171 LRRC70 FABP1 EXT2 MED27 IKZF5 AMIGO3 HSPB1 TMEM87A TNFAIP6 ETFA COL4A1 KRR1 CXCL14 FRMD4B ZNG1E SMURF1 ZNF551 FBXO24 AZGP1 CILK1 SOCS1 PTPN12 DCT F7 DRC9 KIDINS220 IFIT2 ZDHHC12 ZDHHC21 NOC4L GPR25 MAK16 BLOC1S4 PCGF5 ZNF713 RCAN3 CCDC24 TRPC5 TBCCD1 VMO1 GPRC5C TNFRSF11B SP4 APOD TEF NYAP1
Column: mmc2.xlsx-TableS7_Pattern_A_Gene-MyList
Caption: Supplementary File 2

Genes (1770): SECISBP2 CDPF1 PTTG1 EPB41L5 UBB ZNF736 TPSG1 STK39 OLFML2A LITAF TPD52L1 TMEM165 SENP1 SMOC1 MAG CLIC4 MTUS1 SPIB SCRG1 SLC27A6 ZNF79 PPL DYNC1I2 POLR1G BYSL LRP1B ING1 XYLB ZCCHC9 CELF1 TRABD2A TATDN3 IMPA2 DDR1 LAYN ARHGAP45 PEDS1 MRNIP NOL11 MXI1 HOOK1 SCD L3MBTL2 OXCT2 TMEM151A BAIAP2L2 ATP23 KLF6 FLT4 GPATCH8 BCL10 ANGEL1 QPRT TBCB BCDIN3D SLC25A27 RMDN1 ZCCHC8 EDN3 SMIM1 ERLN HDAC3 MRS2 PCDHGA3 ZNF551 OPALIN MID1IP1 COG5 STBD1 TMEM63A SUCLG2 CYP27A1 ANKRD26 FAM110A CCNJ NEK4 RNF128 FKBP7 NIM1K ZNF540 ZNF335 SMCHD1 SOX8 HAAO QTMAN SPRY3 BLTP1 NIPAL1 FDFT1 NLRP3 DUSP2 UHMK1 CEP135 UBA1 CNP PCCB BCL11A MTMR10 MEX3A RBCK1 RSKR SRD5A3 FRK ASTE1 CRIP3 FBXO21 ZNF133 PRIMPOL SYNJ2 TCF4 GORASP1 TTC16 DIO3 RER1 NAA60 LHX1 PIEZO2 SEPTIN12 RIC1 TTC17 BRSK2 SGK2 LRRC1 ADTRP NEUROD1 CACNA1G PPP2R1B ERP44 TEX2 MIGA1 ESRP2 TXLNG WSCD2 PXN KCNMB2 PDLIM7 FGFR2 IGFALS NCOR2 DPY19L2 FRMD4B KBTBD8 ARLN DOCK9 SCN4A CALML4 ARAP3 SMARCAD1 GPR37 SLC37A4 ANKS1A TMTC1 CLIP1 FRAT2 MRPL45 TAF1C GATB TSEN54 SETD3 TCFL5 SNX10 C1orf198 POLR1E TSEN2 RNFT1 HAUS1 PRLH HIP1 POPDC2 SQLE CCBE1 WAPL VCX2 CATSPERQ SRSF11 TCTN2 GJC2 LETM2 LRBA TJP1 NRG4 KCNH3 GNG5 POGZ TRIM33 NAGPA CMAS UBC CLDN12 PDE11A RADIL SIRPB1 ACTL6A ZNF830 KREMEN1 HMG20B EED FDPS DSCAM FERMT1 CAPN3 TRMT11 XPOT CHST6 RCC1L JCAD CA14 VPS35 SAMD4A HMOX1 ZNF709 HMGB2 KRTCAP3 PCBP3 PURB TMC6 TP53TG5 ZNF496 DUSP8 DSP CXCR4 ZNF230 DCP1A ZNF821 TIA1 JPT2 NINJ2 NFATC1 COIL TMEM64 TTYH2 LHB PCGF6 FBXL22 ARHGEF33 PCOLCE CHST15 SERPINB8 ZCCHC14 MBNL3 DMKN PREX1 FAM193B COQ10A CCSER2 GTF3C2 MYEF2 TMSB4X MACROD1 CAMK1 GPSM2 SULT1A2 MOK AMIGO2 DHCR7 PDZRN3 S100A1 CASP8AP2 RBP7 SSX2IP TMEM109 KBTBD4 ZNF362 ANKRA2 MYL7 IPO5 CNTNAP3 CNFN KRTAP10-3 LSG1 ITGB8 EPC1 CDCA7L PRDM10 CYB5R2 TLR1 JAG2 ZNF398 C2CD5 ZNF789 ANKRD27 N4BP2 CARNS1 SYPL1 DHX33 CDKN2AIP PLEKHG3 SOX10 SPEG USP49 CD247 NENF CRYAB ZNF660 STX7 USP5 TMEM184B HEATR4 AP1S3 CACNA1C SMPD3 PLIN3 HTRA1 CCNO PERM1 STN1 GPR17 UFSP1 PCDH11Y LDB3 NPC2 UBE2C TMEM167A ARHGAP23 PRRG1 EAF1 GGTLC1 CD164 CCNT2 APH1B TMED5 PMP22 RNASE1 CUX2 ZSWIM1 CEP76 MKNK2 AKAP13 TBL1Y STOX2 MAML1 DPT CRYBG3 KIF2A TMEM54 VIT EP300 SLC24A4 TMSB15A ZDHHC16 DYNC1I1 SYNRG GIGYF1 KIF6 ATP5ME IFRD2 GAL3ST1 FSTL1 EEA1 KLF1 SLAMF9 ATG4C CDH19 LENG1 FPR1 UNC5B HDAC7 CLCN5 ZMYM4 ADRA1B HRK TRIM36 MX2 ABT1 SLC34A3 BTBD16 LINS1 TMEM123 SETDB1 DSEL PDK3 PIGZ CAPN5 ZNF77 DUSP5 ZSCAN26 CHP2 CPQ RRH UBE2I RHBDL2 MRPS26 GLIS1 GGTA1 RAD52 JAK2 TRIM32 AATF FNBP1 BEAN1 NKAIN2 H1-0 CYP1A2 DENND4C SPINK2 SYNE1 ZNF711 CNIH3 PLCH1 ARHGDIG LMO2 GXYLT2 PARP2 NPY FREM1 PLG SP110 ANAPC4 ZNF587 ACO1 TST PTCD2 HAVCR2 MAPKBP1 SRRM4 ARL9 TMOD1 BAMBI VSX1 DHX9 CAMK2B CUEDC1 ZFAND6 ZNF735 TRPM6 MECR OLIG2 DPYSL2 PKD2L2 BBS5 C1GALT1 PTPN4 KRTAP12-3 HINT3 ZNF718 LCE2A ABHD18 GUF1 CTNNA3 CIZ1 IL4R ETV6 CBFA2T2 SERHL2 TRIT1 STEAP1B S100A6 ANKRD16 INTS8 CCDC160 RAI1 KLK7 ZNF76 AK5 ULBP2 WFDC8 RP9 RNPEP ZNF547 SUGT1 TTC1 CPT1A SPIN3 ACTC1 DPYSL5 PDE1A WDR33 CHD7 TMEM179B IPO13 ATP5PD AMZ1 DGCR8 KDM4D TMBIM1 ARPC5L WIPF1 MOG SS18L2 ANKS3 GAL WDR19 TMEM120B XBP1 QKI LRRC28 SLC39A10 ZNF16 PLAAT3 PPP3CA PCDHA11 SEMA4D PRAG1 SNX22 PRICKLE4 RSBN1 DUSP11 SGCB VAMP5 PPT2 TEKT5 EVL PIP5KL1 SAA2 CRLS1 TMEM170B ZNF541 CCDC159 ZBED4 BBIP1 ZNF236 LSMEM1 BCL9L MRPS9 IGLL1 LIPA TMEM132E ISG20 DBF4 C18orf54 BACE1 GIGYF2 EXPH5 SLC12A8 NEO1 LMTK3 GPR61 PRR18 DOCK6 GLIPR2 KCTD21 SEL1L TRIM7 GRB10 LRP10 GNB3 KLRC2 REV1 BICDL1 SLC2A8 HADHB CDH23 BCAS4 CHGB EMG1 HAUS8 ZNF446 ZNF7 USP42 PACC1 SLC25A1 DNAJA4 PUDP CEP112 TNRC6A GMFG C2CD3 DMAC1 MTSS1 CAPN15 TMEM230 RLIM SHFL NSMAF EFS ASIC1 LOXHD1 RWDD4 TRIP12 TXNIP CDH13 RNF130 DNASE1L2 RSU1 LIN52 IFNLR1 VAT1L EDRF1 CTNNAL1 MVB12B LSS NRIP2 ANGEL2 NUDT10 BCL2 MAGOHB DMRTC2 HIPK2 PRC1 CINP ZNRF1 KIF13B TP53AIP1 MTR LEAP2 SELENOP ENPP6 MAGT1 RPF1 CCDC28B CEP295 CPEB4 ZNF322 FERMT2 DEFB1 GPR85 TSPAN8 ADCY7 PLK5 SOX15 SEPHS2 NOAZFP TMEM239 DOHH GID8 STMN4 PLP1 MRPL32 C20orf204 ALG14 RAB3IP TBC1D31 LGR5 KLHL33 ARHGEF37 ANGPTL6 PIGC GFUS CDC42EP1 S1PR2 KDM5B SPIRE2 SSTR2 ZFP64 LEFTY1 NMD3 EYA3 PTPRU ZNF562 SETD1A AMER3 BCAP31 TMEM151B GSDMB ETFB ATXN7L2 PER1 NKAPD1 C12orf57 MAP3K9 WASHC5 ZNF655 POMC CDK18 DLL1 FAM124A DYNC1H1 KLK6 FABP6 KLHL41 TRIM4 UBOX5 RBMX ENPP2 IGDCC3 EMX1 PDGFA BLID NRAS H2AC8 GPR171 TPD52 FZR1 KLHL3 STRIP2 SH3BGRL3 TSPYL1 TCTA NAIF1 PDCD2 TUBB3 DMRT2 CLDN3 SEC31B ANXA4 FBXL8 OSGEP ARID2 CRAMP1 TLK1 NFX1 NR2C2AP LAMP1 TLL2 TTC31 SYNC TNF MSMP LRATD1 GNAI3 TMEM150C LZIC SOX5 ZNF433 BCL11B TRMT61A THAP1 RHOG FGF1 CNTNAP5 LPCAT2 RBFOX2 TMC7 HSPA1A BCLAF1 UBE3C YTHDC1 LCE3A GPBAR1 BDH2 CRB3 TIAM1 RBM15 ARID3B ACOT9 HCN4 H4C2 BCKDK RAB11FIP2 KCNJ10 PAQR3 MYBL1 ERMN WDR73 SLC9A9 TMEM8B PKP2 USP16 NCK2 PXDN SLC44A5 MBOAT2 ODF2 KLF13 TUBA4B PTP4A2 ITPKC PSEN1 AK9 CHST12 CLK4 OPRM1 SVBP FAM228B SH3TC2 DAB2IP INO80 KIAA1671 WDR93 CLOCK PSPC1 OLIG1 TM9SF4 ZNF251 MOBP RASSF2 CPNE2 NR2C1 DCDC2B MROH6 CIART SPOCK3 C17orf100 CDKN1C LPAR1 CENPV CEBPZ ZNF454 MBP SEMA6D MGAT5B HMCES LRRC34 CENPF MATCAP1 ZFHX3 MPZL3 BCL2L13 DZANK1 NKX2-2 OR10H5 ZC3H4 GEN1 TUFM PUF60 FGF18 PARP16 HSPB3 SLC48A1 ZNF22 ESR1 PTPN2 WASHC2A TNFRSF25 MOSPD1 SHISAL2A NME5 SLC13A3 KBTBD7 ARL5A TSHZ1 IPO8 VWDE MACO1 CYP51A1 ASPA MXD1 GABRA3 CFAP91 SAMD8 THBS2 FAM180A SHROOM4 BCHE TRAPPC12 REV3L TTC21B PRKCQ SPTB AP1M1 PAAF1 RPSA GBA1 CEP95 ZRANB2 BRPF1 NPHP4 CTDSP1 CFAP92 EFL1 TMTC2 ASNSD1 GALNT15 CDON TNS2 CBR1 PIBF1 H2BC21 RING1 KLC1 S100B GRK2 TUG1 LZTS3 TAS2R4 CNKSR2 NUDT1 ZNF786 IDI1 TDRD1 AHNAK2 PARD6B TMEM98 AMDHD2 HSDL1 RETREG1 SARM1 NELFE SLC25A41 NES TNFAIP6 RHOBTB3 H1-4 RNF141 OPRK1 TMEM223 MEF2C ZNF671 ATXN3 BEST3 YKT6 TASOR2 AGO4 HBS1L CTHRC1 ENKD1 ZNF395 FAM53B WFDC1 FSD1L DOCK1 DCBLD1 FBXL12 PATE2 ZNF267 ZNF148 PRRT2 FASTKD3 CKS2 TRPC5 MS4A15 AGPAT4 PCDHB7 CCDC57 EFHB POMT1 DCPS SPTBN4 C1QL3 KDF1 TRIM46 PMP2 S1PR5 OMA1 METTL4 TUBB6 XRN2 MAPK6 HSPB9 SYBU DIS3L2 SERBP1 AGMAT CCDC97 MAP3K5 CNOT6L OR8B12 ABCA2 CDK13 ZNF774 RASGRP3 GALNT2 HEBP1 SYNM SCPEP1 VCX MBOAT1 NUP35 CCDC142 ZNF248 ZNF502 KANSL2 PPP1R14A SERPINI2 TSPAN15 CREBZF ATP2B1 NCALD FAM107B LZTR1 TOMM34 NEIL1 UBN2 NTM GOLGA6L10 EVI2A NCOA3 CSNK2A1 SLCO1A2 DIDO1 NR1H3 GALNT5 SETD9 BRAT1 FMNL2 LINGO2 USP3 RNF139 SIL1 PDCD1 NTNG1 DAPK1 FGF12 ZCCHC24 FBXO46 CXCR3 MCUB PCDHGA7 MFSD11 PLLP CDC7 GHRL RSBN1L ELFN1 CARD9 SYCP2 CNTN2 MEGF10 TF PDS5B COL16A1 STT3B CEBPD TNFRSF21 CHD1 FBRSL1 LIN9 NPIPB11 TM6SF1 SFRP1 RABL6 TPPP3 KHDRBS1 TRERF1 ADCY2 FAM153A C1QTNF3 SEC61A2 TLE3 FOLH1 CREM RHBDD1 SEC22C TMEM196 SLC45A3 DOCK5 VAPA CD52 MRPS11 INPP5E SLC67A2 CGAS NIPSNAP3A QSOX1 FAAH2 PRB4 TAF6 LIN7A SLC39A9 ITGB1BP2 TMEM267 INTS9 DEPDC7 TMBIM4 NLGN1 SEC14L1 EHMT1 MSRB3 LNX2 MTBP ZDHHC18 NOL10 MTFMT GREB1 ISL1 FAM20A POP1 PIAS1 SLC22A5 AAMDC ST6GALNAC3 RORA HTR1E ZNF268 H1-3 MED23 GASK1A FAM133B ANKRD49 DHCR24 GMEB1 MKNK1 RASGEF1C GNB4 ADPRS MOSPD3 TSPO LGR6 ROM1 H4C6 CEP68 RGS7 PHGDH AMMECR1L TCP11L1 ZFYVE27 DOP1B PCDH17 TPTE PTTG2 RBM48 PHOSPHO1 RAB22A HAUS4 TOE1 AEBP2 MRPS31 ZNF572 TBX1 ZNF443 TCERG1 SNAPC4 RMDN2 CHFR GOLGA8A GSAP POC1B XIRP1 TMEM216 AARD THUMPD1 PAIP1 DNAJC5G TMEM125 NEK3 ABRACL RGS16 UBA5 PARP8 ZNF430 ZBTB34 PAOX FUCA2 NSUN5 SUPV3L1 APOD ENTPD3 POLH THSD7A MAP3K3 LEO1 ZNF574 SLC31A2 PPFIA4 WDR90 ERBIN BMAL1 HDAC11 CACTIN UBR1 LDHAL6A ZBED5 CHD9 CACNA1I ADGRG5 PPP2R2A MYH14 TMEM59 ZSCAN31 CCDC177 PAM H4C13 DNAJB2 SLC39A11 PADI2 RGS1 THSD4 ARL4A PLEKHA5 DEFB115 MAL FNTA AMT CRY2 SCGB1C1 ZNF654 GPRC5B SLC17A5 ELOVL1 DDX60 RNF152 MSLN TCF23 ACTR5 SDR16C5 FOXH1 MYO5C SIGIRR BCL7A RBBP8 SLC26A6 NADK2 ZNF12 ZFYVE28 MED19 ARHGAP25 SH3GLB1 SUV39H2 WFIKKN1 TTC28 MAPRE1 NAPRT TRAM1L1 INSIG1 PPP2R3A PHKA2 ZNF776 AVP PENK COL5A1 OPA3 ABHD14A SETD5 TAF2 C7orf57 PRLHR ZNF773 ARL17A SNRNP35 RAB11A ABCA8 CDHR1 POU2F2 IFI6 SETD4 HNRNPA1 VAT1 TEDC2 PHTF1 REL GPIHBP1 KIF23 PDE3A SMDT1 MYNN FOXC2 MIS18BP1 RPS6KA6 BTF3 RTN4 NAA16 FADS1 EIF3L EFCAB11 TSLIG3A CLDND1 FLRT3 HSPA2 ARID4B NKX6-2 PEMT DDX28 ZNF136 H4C9 KIF20A SALL1 RBIS PRR5L PDIA5 CEP57 MZF1 KIF5C FBXL6 TARDBP TPP1 IFT43 MFAP3 INTS6L SPOCK2 CERS4 MYADM FDX2 CAMK2N2 CD22 GCA PEX13 RALGAPB CHRD ZBTB8A PPIF ZBTB35 IPO9 SPEF1 ARHGAP22 CCNE2 FUT8 DYNC1LI2 NUP42 TXNRD2 NEMP2 YPEL4 EML1 GRK5 PNISR SH3D19 ATP6V1G1 YY1AP1 LMAN1L ABHD12B ZNF34 DNAI4 KIF2C PHF8 RDH5 PPEF1 FYCO1 FOSL1 ITPRIPL1 NADSYN1 PLPPR1 CNTN6 CRYZ DHX29 P3H1 DDX55 PCDHGB7 PHF19 NOP53 ZNF142 SPDYE5 LENEP PTGDS TMEM231 P3H3 HYLS1 RNF115 ZNF287 CD47 CHST3 DNAJB12 LNPK BOK THNSL2 NR2F1 GNRH2 SOFU1 ZSCAN21 CMTM5 FMN2 RFT1 ECHDC1 PTGR3 ZNF777 SSR1 BACH2 TAS2R39 PLEKHB1 MYRF RGS6 LIN37 IGFL3 MED26 VENTX BEND7 BRINP2 IFIT2 PROS1 DNAJC6 MAP4 APBA3 C10orf90 CENATAC ZNF491 PFN4 SLC67A1 PIR SLC27A1 NME6 CHM NAT9 RENBP JUN NHLRC4 SCMH1 STXBP6 N4BP2L1 TRIM25 EFHD1 HNRNPH1 L1TD1 FRZB CPM SHISA8 SEMA5B SIMC1 ANKRD33B PLAGL2 SUMO1 ZSCAN9 TOP3B ZNF385B RAB7B KCNIP2 ADAMTS4 CCNI2 C11orf58 RPUSD2 SLN TRIM56 SOCS5 MOB3B TM9SF3 SMPD1 ZNF354B TSC22D4 TUBB4B ATOSA SEMA3B ZNF180 PARP1 CCDC102B GPR137C S100P MEF2D PTCHD4 RPL14 IGFBP3 ARL14EP DTX3 ZNF273 AASDH BTNL9 PTP4A1 RAD51C ADAMTSL3 FGF13 GCNT1 WDR97 KIAA0513 BUD13 LRRK2 AMIGO3 STK36 ATP6V0E1 SNCAIP PPFIA1 HRH2 SUN1 HCRT ZBTB9 TDG SETD6 SLC17A8 NHSL3 CEBPB GTPBP2 ANLN UST SNX18 CAPN13 MLLT10 CLDN11 NOP58 WWTR1 ARRDC2 AIMP1 RTKN GRHPR MOSPD2 SHPRH PAK4 PPP3CC TMEM144 MYORG GPR135 IQSEC3 BRINP1 CNKSR3 CCDC120 LCE2C TRANK1 NEGR1 TPO CERS2 PSAT1 ALG10B AP5B1 ZNF407 IL13RA1 SLC35D2 RDH11 HSPA14 CLCN1 TRAPPC9 MIS18A VAMP3 RBM27 CD63 RCBTB2 GGT6 RAB3C UCP3 COA5 BCL6 EML3 SC5D CRIM1 MYO1D SKAP1 UNC13D CNTN5 TPR ALKAL1 KLRC3 SWI5 SLC39A6 TRAPPC10 CFP DAPK2 MLX CSPG4 CARHSP1 PIGK REST H6PD TBXA2R TNRC18 BRMS1 HSPA6 TUBA8 LANCL3 OXT THG1L POLR1D MIEF2 LMCD1 TENM2 PRMT2 PRR15 RXFP1 AGTPBP1 SKI KRT71 PDK4 CLN8 APLP1 ZNF442 F2RL1 TMCC3 DXO PDK1 ZNF783 H3C1 YEATS4 MLKL MNT NAGLU CTSV CCDC88B ZC3H11B MAP3K21 AHI1 KNDC1 NCOA7 MAN2A1 FAM3C C2orf42 RABEP1 FA2H ECHDC2 C5orf24 MSMO1 METTL25 RNF125 JAKMIP2 CNTRL GDF10 DUSP10 SLC26A4 B4GALT4 TESK1 XKR6 FGF14 EMILIN3 PI16 KRTAP5-2 DMBT1 DCAF13 RCN3 ZNF534 KIAA1755 AARS2 CCNG2 UGT8 FAM161A DIAPH1 ISG20L2 RASA3 POLE4 GH1 SHC4 CPLANE1 XRCC4 USP9Y RBM4B ADGRE5 SZT2 TUBA1B STK11 NACAD ULK1 GPR62 TSHZ3 SCCPDH RIT1 UNC119B B9D2 GRM3 RPS27L RAB9B PLAU AGA ZNF548 LAMA3 BNIPL SIAH3 RALGAPA2 CUL2 ROR1 PCDHB14 CEP250 CPN2 ZFAND1 PIP4K2A DENND5A KLHL34 TMEM117 LRP2 SEMA6C SPATA18 ADAMTSL2 LRP2BP ZSWIM5 IL15RA PCDHB12 SHISA6 TAFA2 MYO1C KIFC2 SLC24A1 GJB1 EIF3E IRF2BP1 CPOX KIF15 DESI2 ITFG2 DYSF C12orf76 SLC7A14 RSPH14 ARPP21 CYTL1 LACC1 DUSP4 TMEM53 MRPL34 RECQL4 ZCWPW1 VXN KCNH4 SLITRK4 PURG CPNE9 KIF26A RNF14 ZBTB47 UNC13B KLK8 ZBTB26 SGK3 THAP12 TMEM235 DNHD1 UBE2O NOXO1 COL9A2 KIN MTMR1 CDC42EP3 CD7 ACD ZNF250 GPX7 RHOU ZBTB6 TRIM59 COL4A5 VWA1 DYNC2H1 ACADM H1-10 CBFB CCDC66 SLC38A12 MAPRE2 ARHGAP32 CCDC152 SESN1 LTBP3 FTH1 CYFIP1 SPRY2 SCD5 KAT6B ZNF420 THYN1 ZNF526 REXO2 GMEB2 TEX26 USP28 ENPP4 FOXF2 FNBP4 ARHGEF28 EZH2 HBQ1 CORO1B TSPAN1 ARHGAP42 MAFA FBXO7 MRPL11 STK11IP H3Y1 ATP4A OPN4 PRDX1 POU2AF1 SHANK3 GALR1 IL17RA ELL PHAX REPS1 MYCBPAP PGM2 ALK EIF2AK1 ERBB3 KLHL36 ZNF879 OPRL1 SNX6 DBP ROCK1 MCTS1 FKBPL CPAP PHLDB1 SLC9A5 GCDH RUVBL1 NGLY1 KLHL18 TOR2A OSBP2 TSPYL2 FIS1 SETX SHMT1 DIS3 SLC25A34 ADD2 NALF2 ALG5 ETFDH DCTN5 QRICH1 CDC42EP2 OCIAD2 PLPP2 TMEM44 TRIM62 OSGEPL1 RSAD1 LAMP2 GCLC MASP2 MOXD1 RTN4IP1 TCEAL1 CASP3 RASGRF2 ARK2C PLEKHH1 NRDC AMY2A FGF17
Column: mmc2.xlsx-TableS9_Pattern_B_Gene-MyList
Caption: Supplementary File 2

Genes (187): CAV2 ZNF610 ZNF551 RPS6 ALG10 ERAP2 DCAF16 NYAP1 ZNRF2 EIF4E3 CHRNA6 IKZF5 SOD3 PRDM6 HDAC6 RAB33B COLQ CEP43 CCDC88C RCAN3 VSIG8 GDF15 IL26 PCDHB2 PDK1 GREB1L ANKRA2 COG3 SIAH1 ZNF619 METTL3 RAD51D ADAM17 ALG13 CLDN9 PARG ST6GAL2 FANCL DUSP9 CRYBA2 CHSY3 HAND2 HSCB FABP1 F7 PHF1 CNPY1 YIPF2 TPD52L1 SP4 MAST2 SLC35A3 EEF1AKMT4 AFF3 BCAR3 NUP43 MYH9 PNN APOL5 GLIPR1L2 ZNF773 TMEM174 DRC9 ACR ACVR2B ZFPM1 APH1A IQCH FOXA3 NANOG CCDC24 FBXO4 SFR1 SPATA32 EEF1AKMT2 FBXO24 HAPLN1 WDSUB1 PLIN4 CYP2E1 JUND IFIT3 ZDHHC12 ZNF347 PRPF39 TMTC2 EXOSC10 STAT2 RNF217 PIGN C18orf54 C15orf62 H3-5 KIF22 CNTNAP4 FOLH1 DHRS1 UBE2H POT1 DENND1C ACAD11 ZIK1 NKTR USB1 METRNL BRD3 KMO KRR1 HAP1 ICA1L GRK3 NOC4L FBL DECR1 TBC1D32 GEMIN8 SMAP1 C1orf159 TMEM87A ZNF606 EXT2 SLC35E4 SPDYE5 ILKAP ZNF713 CNNM4 MKS1 SYTL3 KAT6A PRKAA1 KIF23 CSAD SACK1H RNF216 GJB7 CRY1 MSH6 TMEM37 GNG8 LPCAT3 HNRNPH3 GARIN1A CGB1 SPAG8 RHEB CIAO1 LURAP1 FANCB LSM14B PSD CFAP91 PLEKHF2 ZKSCAN8 ATP6AP2 BRD8 FZD5 TEP1 ENTREP3 CCDC14 EFCC1 CHSY1 TNFRSF11B SDE2 PC DNAAF10 SREK1IP1 NEK7 MDC1 FURIN PHYHIPL SLX4 CLUH TMSB15B NAPG CBLB KIDINS220 ZNF84 CCDC82 SLC66A3 FAM9B SAMD13 MTCL2 DHRS3 TYMS ABHD18 UST PNO1
Column: mmc2.xlsx-TableS11_Pattern_C_Gene-MyList
Caption: Supplementary File 2

Genes (1616): GARIN5A PLPP2 RFC4 HSPA1L PPME1 GGA3 PLEKHG3 PLIN3 RMDN1 NEO1 PMP22 GPR37 BCHE SNRPB PELO PPFIA4 MTERF4 IGFBP3 NHLRC4 RRP12 DEPDC7 EPAS1 IFT38 POP7 HERC4 ZSCAN31 TMPRSS5 TSPYL1 EMC9 HINFP PRR18 MRPS30 RPUSD3 SAT2 ANKRD2 SNAP25 TMC7 ZNF280D SNX33 AAMDC MYRF DGUOK PIKFYVE PHAX THOC5 CNEP1R1 KBTBD11 ZFHX4 CSK BMP6 TASP1 SLC7A5 COPS8 MR1 BRINP1 EIF4H HIKESHI UCHL5 LUZP1 TMX2 PSMC6 GZMB TRIM62 ZNF775 FBXO28 RPS4Y1 ZNF57 CTSO CNOT10 CIBAR1 FAM131B ZNF248 ADAMTS9 SLC12A9 RESF1 BIN1 OSBPL8 CLOCK UGT8 COQ3 LRBA GRIK4 CTNS BCL2L13 LRP6 ANGPTL4 CCNB1 SGK2 GRID2 CREB5 CYP7B1 DSEL FAM234B MED20 ISG20 LAMP2 LFNG ETS2 WDR74 FERMT2 RPL3 API5 RABGGTA ATP5MG TCP11L2 NUDT9 TSPAN31 SHC4 PCID2 NAV1 SBNO1 FKBP14 LAMTOR3 PPIE IGIP UNC79 TMPRSS2 RPL9 UBE2K C8orf82 SMDT1 ANLN ARAP1 MTSS1 HOOK1 BNIP2 SMIM13 PREX2 PPP1R11 GRPEL2 JTB ZNF273 NOAZFP DDX56 SLC13A3 UQCRB SDC4 HSPA2 ZNF365 RGS9 RNF123 CCDC160 PPIAL4A KIAA1671 SCD5 JAG2 CCDC43 PTX3 MCFD2 DUSP12 MAP4K5 PCDH17 SYNE3 PARD6B PUM2 PURG CPNE9 DDX42 ZDHHC9 USP19 SHC1 LRIG1 PFAS RHBDL2 NIF3L1 CERCAM NRIP3 VPS37B HMG20B TRAF7 FAM153A CDH18 GSTO1 HEXA NAP1L2 MRPL15 USPL1 MRPL9 LRRC47 YY1 MFSD8 CLPX YARS2 TGFBRAP1 TPPP3 EIF4A3 GPR62 ARID1A DYRK1A LYSMD2 BCLAF1 EMC4 TARDBP TCEAL3 DNAJC16 FRAT2 SLC44A1 MTMR1 MLLT10 PPT1 NRBF2 MBD3 CAPN3 TMEM14C ENOSF1 KHDRBS1 FBXO34 PAQR3 EPN2 ALKBH3 PFN1 RANBP2 EFHD1 CHN1 TCEAL6 ST6GALNAC3 PPM1A SREBF1 CNTNAP5 MOAP1 IER3IP1 SDHB ANO10 UBA7 MRPL12 TENM1 LIN7A YEATS4 CECR2 C12orf43 GNRH2 SEMA3B WWTR1 IPO5 NRBP2 UTP18 GABPB2 RPSA ZMYM1 DRC4 CHRAC1 MED23 UQCRH SH3GL2 KDF1 NACA2 TDRD1 PNMA6A KLK6 NKX6-2 TNKS2 LAMC3 MTERF1 NCF4 LSS TTC39C PTDSS2 SLC7A11 CHD8 TCF23 COMT NDE1 SMIM12 SLC48A1 SOX8 KIF15 PAIP2 KDM2B BROX USP42 FASTKD5 CHADL CPOX KCNF1 ZBTB22 COMMD10 CPNE2 HIP1R MLST8 MRPS31 ATP6V1E2 ZNF433 WNK3 RUVBL2 PDE8A TAF7 HNRNPH1 RPS6KL1 GPR17 RPL14 UNC50 ANK2 TSPAN5 PDS5B AQP1 AKAP13 RDH10 EHD3 PCBP4 AARS1 SPACDR TFB2M TBCCD1 RNF115 ZNF572 GINM1 HEBP1 P4HTM PBLD SLC37A4 ZBTB35 ANO5 NTSR1 FOXN2 LDB3 ANAPC16 MBNL2 RRAGB NUP98 HGSNAT RCAN3 USP54 NENF TAF9B PASK SLC29A2 SCN4A FLRT1 RHOG HNRNPA1 TMEM248 WDR44 ARHGAP12 CNTN5 UTP14C TPMT TBCE PAK2 IPO8 FAM222A GZF1 ZNF23 MLX FA2H ABCB10 GPR171 CLTC PRRG1 WWC1 FH POLR1D TLE3 NELFE MAGEF1 E2F4 ELAVL3 ARHGAP35 AP3B1 DLL1 SLC7A14 TMEM81 CHKA RPL18A WSCD1 KCTD21 APOD TTYH2 TMEM123 TPRKB SUMO1 RNF213 AIMP1 CCDC9B LRIF1 EFHC2 PTEN POLR1C NRL STRIP1 EHD1 MLF2 ELOF1 NGRN ENPP2 XIRP1 KCNA1 TMED7 MTUS2 RRP15 ZNF430 GPRC5B AKT1 COX10 C2orf42 SRSF7 USP22 HTRA2 ERCC3 CDH20 UQCC4 FAXC TNF BMS1 PLAAT3 TIMM23 VCPKMT AKAP19 SEPHS2 EPHX4 COX5A PIP5K1B HABP4 CSRNP1 UQCRHL NCBP2AS2 KLC1 BCL11A MIA3 PCBP3 C6orf120 CDC26 FAM193B OLFM1 RRH MFF ABRACL POLD4 AKR1A1 CCDC12 ACSL3 COL16A1 RPL22 MAPRE2 HARS1 TSPAN1 ZMAT3 TRMT61A HINT3 MTX1 NINL FOSL2 SMARCB1 PTGDS PLXNC1 B9D2 COX7A1 DAPK1 QKI DHX15 CRACDL ANKRD34A SRPK2 ABT1 HLCS PDE4DIP SHPRH NT5C3B TMEM198 SV2A HES4 FGF13 CHCHD1 TUBA8 SLC4A4 KALRN HDAC8 ULBP2 ZMYND8 HADHB CHST3 EPG5 TXNDC12 SETD5 PPRC1 DCPH1 IGFALS KCNMA1 GLDN FAM181B MRPL45 TERF2 RETREG2 TMEM50A TIMM22 HEXB CARMIL2 ACTL6A RPS13 TMEM170B CCDC186 TM9SF1 PRKCQ DHX57 LSMEM1 SESN1 PACC1 TENT4A ZNF207 MRPS24 ANKRD26 ADGRF5 METTL18 SMS PSAP EXOSC9 CIRBP SFMBT2 ASPA ZNF432 THOC7 AMIGO2 BLMH SLC39A6 ZBED3 CCNQ DCTN1 CAPS2 GOLM2 MYPOP PI4KB TBL1XR1 KCNH8 TMED5 MAP3K4 FGF8 ZBTB11 FAM13C KLC4 TCEAL5 IGDCC4 STAT5A SLC44A2 EVI2A APEX1 DUSP11 HMGN4 ZBTB20 SEMA6A GET3 KDM3A STX17 UBXN10 BOLA3 OBI1 CYB5R2 FNDC4 CES4A DHRS11 ARHGEF37 SMNDC1 TMLHE CPSF3 ING3 LIPE B3GAT2 ST3GAL3 GPRASP1 CNFN RPF2 PNPLA7 PCCA SERHL2 CCDC159 MOSPD2 SH3GLB1 UBA2 ISOC1 GRK2 MSMP CAMKK1 WDR93 FAM199X STT3B PSMD14 EFCAB7 ABL1 NAA20 LZTS2 BAZ2B KLF7 SLC20A1 TMEM63A CACNA1D ZDHHC17 PABPC3 RPS7 HDGFL2 NOM1 KANSL2 SOSTDC1 NAB1 BLVRA GAPDH MICA NFE2L2 MMADHC TTLL4 PIN4 SOCS5 SLCO1A2 MAGI3 ARHGAP42 SSX2IP RPL11 CISD2 ZNF398 LGMN IGBP1 SHROOM4 RNF169 ENO2 DUSP26 TMEM44 NDUFB11 GJC2 ADRA1A SNRPA1 SPTLC1 BCL6 HOMER2 MFAP3 NKX2-2 GPATCH2 ZRANB1 GEMIN2 ABHD10 FAM167B APLN ERAL1 TSPAN13 CNIH1 CBX7 IMPDH1 ST18 PPL RAB26 RFC1 CLIC5 SLC4A10 CRIM1 RFPL1 ALCAM CA2 H2AC4 FERMT1 THAP7 OTUD5 PHB2 MIOS DHX29 ADCYAP1R1 MAPK6 PIGA GTF2A2 PTPRN2 NQO2 GTF3A BBS4 KLHL13 ARHGAP22 RPS12 LYPLA1 NGDN WHAMM GFPT1 PVR SVBP CHMP5 UBAC1 SLC35A5 ANK3 PREX1 GID8 REST TIGD3 GRIN2A DDX1 FAM20A CCNI LAMB2 STOML2 C6orf89 GAMT SRGAP2 TRIM3 GSK3B ING1 RCN3 ATP23 LAPTM4B FAM3C CHSY1 SLC25A4 ARHGAP10 VAT1 SLC39A14 VIPAS39 MTIF2 RTN4 TLL2 PTTG1IP PDK2 QTRT1 MAG STK24 OLA1 DHX16 MANEA SMARCAD1 MUSK RMND1 MPST KAT8 CDC42EP2 ZBTB18 C17orf75 ANKRD39 P2RY1 GMPS COX17 ARMC8 CDK18 RFPL3 RAP2A CYC1 DMD DTX2 ZZZ3 WDR12 ACTL6B HEXIM2 DDX50 GDPD3 NPPC PLSCR4 CLP1 TMEM8B C1orf198 GOT2 JADE1 SULT1A1 FMO2 TRAPPC8 SOFU1 GAB1 CDK12 MKKS NDUFA8 DOCK5 PITRM1 VWA1 SCG5 SLC30A10 C1GALT1 CLIP3 MTMR10 PLIN5 ARPP21 TMEM38B SLC9A2 SERBP1 AKAIN1 GPSM2 CYB5R4 BCL2L1 AIFM1 RPL5 SFXN5 GAL3ST1 DEFB135 TUBG2 VSTM2A DRP2 GM2A PCDHGC3 PPP1R14A TMEM168 ATP5PD NECAB3 ACTR2 CYFIP1 TM9SF2 MTMR7 MICALL2 SMIM8 NACAD NTN3 LDHD FHIP2A IFT46 MESP2 GTF2H4 SSR1 NME1 NOL11 SSU72 MDH1 CARNMT1 SIGIRR ZFYVE16 ZNF480 PIK3C2B KLHDC3 S100PBP HDDC3 C11orf68 GSTA4 HES1 DEK ITGB8 TMEM98 C9orf72 SSR3 GPX1 SRA1 TRAM1L1 MOB3B MRPL22 SUCLA2 BOD1L1 RAD23B PRR3 MYBBP1A PSAT1 FGF12 SMPX CTDSPL LGI4 PTPN5 ITGB5 CRKL PDK4 NKAIN2 JOSD1 EIF4E1B MRPL33 CTSB RMND5A HDHD5 BLOC1S4 DIPK1C HELB CCT4 HNRNPA3 PRDM4 RNF41 RAB40C USP4 PDE6B PXYLP1 RAD51C AK6 KCTD5 SLC38A12 PLCL2 ZNF616 CUL1 INPP5J RPS17 MRPS7 COPS5 YY1AP1 EIF3I TTI2 PICALM PRKRA YRDC PRR14L THAP11 CADM1 FBXO22 GPR107 PKP2 FBXL20 CHST2 SPAG9 TK2 ADAMTS5 MALSU1 GREB1 GNAI1 GPRASP3 MEIS1 ALS2 PPM1L CYTH2 ZNF630 TMOD1 DNAJC1 KIF5C SCD PLXNB1 CHST6 SLC25A25 MAGT1 AUH ABHD1 FAM216A RAPGEF2 C17orf100 SOX3 EXOC5 MRPL32 ENGASE PDP1 DRG1 TEX26 POLR2B HSF2 POC1B ALK FAM184B LAMTOR5 DNAJC6 ACTR1B EIF3L PPA2 GLRX TIMP2 FOLH1 DMRT2 SETD3 LAMP1 SRGAP1 KLRC2 NAE1 NFRKB NEK4 ENTREP1 PFKM EIF1AD VAMP7 BTF3 RNF152 ZMAT5 MRM3 KCNJ6 UGP2 ITGA6 DEPDC5 PAK5 GBF1 APP ADAMTSL3 DHX32 PYCR1 RSRC1 GLIPR2 TMEM183A BAG5 CAB39L RNF135 HIVEP2 SLC27A6 NUBP2 SPRY2 FAM107B SMARCC2 RHOU SFRP1 ENTPD3 MOB1A SDHAF1 NFYC HTRA1 FAT1 MAEL UBP1 C18orf54 GALNT15 GABRD KICS2 RIMS2 FNIP1 PSMG1 JMJD7 USO1 CA7 KCNAB1 MICU1 PDXDC1 TEKT2 YPEL3 PCGF6 WIPF1 MAIP1 MOG CFAP36 ABITRAM HSD17B11 TXNRD3 CDC42BPB COXFA4 FUNDC2 KANK1 ABLIM2 ERBB3 PNMA2 LRRC36 LRRC1 CDKN1C CLIC4 ZNF776 GTPBP1 SENP3 AGPAT4 KIAA1755 XPO7 KAT2A STAMBPL1 GMEB1 TMEM178B NMRK1 RPL15 OMA1 TIMP3 SNAPC3 HYLS1 CD22 NCALD HMCES FCRLB GRB10 EIF2B5 COLGALT1 SGK3 STX6 SYNE1 PPFIA3 OR10H5 TMEM125 MYT1L MAPK8 BMAL1 MRPL16 GEMIN7 CHAF1A TCEAL4 SPATA13 FPGS ARHGAP23 LRPPRC CXCR4 ZNF281 EFNA3 RNASE1 DNAJA4 LBR WDR83 SLC29A1 LMNA MYEF2 ZSCAN5A SYNRG KHDC1 STK35 THAP6 PDCD6 EIF4A2 ZNF879 NCDN PTK2B SNW1 TENM2 CILK1 AFTPH EIF3E CA14 HS1BP3 NDUFAF4 C10orf90 PHGDH ZNF582 SERPINB6 CLTA BAP1 RNFT1 DCAF8 PUS3 RIPPLY2 LMBR1L TAL2 LRRC75A COL4A5 RAP1B SRPK1 SH3PXD2B SEC24A TRAPPC2B PARP14 TTF1 GPIHBP1 FLRT2 SLC8B1 NFIA MACROD1 DUSP5 PDE1C ABCG1 C15orf61 STON2 RGS7 PITPNC1 TRA2B TSC22D3 ATP5F1A FAM124A TYMS RUMY1 CLTB PLEKHA7 SH3D19 ZNF671 RPS5 BTBD16 UBA5 ARL14EP THBS2 TBCC GNB5 MIDEAS HEPACAM MAT2B PIGB AMOTL2 SPTLC2 BMERB1 CHGB TTF2 P2RX7 NCSTN XBP1 SUCLG2 STAU2 SRP68 CDKN3 LIMS2 LRRC41 LOXL3 SEL1L ZNF607 CFAP20 ZFP91 SUOX NLGN3 GLS2 CLEC18B NWD1 FZD5 ETHE1 SPP1 LYPLAL1 ZNF223 GCC2 PARK7 ZDHHC16 CASP9 PDCD2 NAB2 GBA2 CCDC28B CNTN2 MRPL34 BECN1 GPBAR1 SLC25A13 CAMK2B ATG4C VGLL4 RPL7L1 IRS2 FHL2 ZDHHC3 C12orf57 CDC42EP3 N4BP2L1 ZNF143 PHYKPL RANBP10 RAB5B KCNJ10 SLC2A4RG DIS3 GABRG2 PIP5KL1 CUEDC2 AVL9 INO80E FIBCD1 NDUFAF5 COQ10A FBXO21 PSMA3 KLHDC2 LRP2 GUCA2B CTNNAL1 NUP42 SLU7 SLC9A1 TMTC2 SALL1 DMAC2 FXYD5 SLC25A1 RBFOX2 PIP4K2A AP2A1 ACADVL KCNJ11 ZSWIM6 NRAS ARRB1 PDSS2 ATP1B3 GLTP CSNK2A1 ZNF730 UNC5B TMC6 EXOC4 LZTS3 IL15RA CLDND1 EMP2 ATP6V1F KMT5A CAMTA1 NFASC PIK3R4 C14orf93 SKIC8 ANKRD46 PLEKHA2 ACYP1 PIK3C3 CDH1 WBP11 SIRT4 COL9A2 PPM1H UBE2I CLCN3 DBF4 PRR5 GNG8 GNL2 LRP1B PHLDB1 PCNP TGFBI ATG10 FOXJ2 CITED2 SLC4A1AP SDHA BNIP3L OSTC TSPAN7 RPL4 CYP20A1 KIAA1143 EFS GCHFR SNCB GUF1 PPM1K THUMPD1 SOX10 MAL JUP COPS7A CAMK1 MRPS2 GUCA1B SDF2 SELENOH HTR5A U2AF1L4 TBC1D25 PADI2 FGF1 KBTBD7 TDP2 CARHSP1 SOX2 CD46 ABHD16A ZNF442 COMMD1 COLEC12 SLC12A4 TMEM170A NEK3 BLID CMTR1 LPIN3 OXA1L PPA1 SETD1A ZFP82 ZNF462 NDST1 KCNIP2 BEND7 GJA1 VPS33B KIF3B HIGD2A TBC1D23 CRIPT EED LOXHD1 RSL24D1 DDX21 SH3TC2 TRIAP1 TMEM163 TTC5 SLC25A5 CMTM5 GSE1 PPP2R1A POLR2H VAMP4 RNF6 ATP6V1G1 NCOA5 SCAMP1 NRN1 PLRG1 TLE5 LSM11 DOK5 FMNL2 PRPF8 WDCP PSMG3 CGGBP1 MEGF10 INHA CD8B CGRRF1 PPFIBP2 DNAJC27 ASNSD1 HAMP CUEDC1 NAGLU RNF38 GJB1 INAFM2 EME1 RBFOX1 YPEL2 FAP H2AZ1 LRRN3 ISX AKT3 VDAC3 SGSH GPR142 RAB7A BEST1 EI24 PABIR3 KBTBD4 THAP1 TRIR FKBP3 PCNA NUDT6 SLC45A3 COIL CFB SNX12 CKAP5 RASA2 GDPD1 CNNM1 REL RTKN PSKH1 ZNF512B OCIAD2 PUDP TACC1 TRAF4 BTN3A3 KLHL32 NMT2 MEN1 HIRIP3 DPYSL5 ZNF536 TMEM235 PCGF1 LEMD3 ENDOD1 SERP2 PLP1 ZC3HC1 UFSP2 RRAGA GPR162 CAMSAP2 LGALSL VPS37A STRADA LARP1B MAP3K13 SLC25A3 TMEM232 DYSF SPOPL VAPA MCU DCP1A ATF6 RND1 DDR1 TRIM36 TCP11L1 TOR2A TMEM177 ZNRF2 ZNF107 GSN SLC16A14 CADM2 JUN BEX5 ATP8A1 RPUSD2 C2CD5 MINDY1 HIP1 NEMF FBXO16 NRM TMBIM1 PCBP1 RUSC2 OPLAH TMEM151B CYP2J2 PDIA5 COMMD7 CLCA4 CD82 UGCG CLCC1 RIOX2 RHBDL1 SHOC2 ADARB2 CLDN11 IKZF2 SP110 ENTPD2 PLPPR1 TCF20 SERPINE2 PLEKHH1 MED17 TUBGCP5 MRPL53 EID2 FGFR1 TUBA3C ZNF821 TAF1D TWF1 SLC4A7 CDH19 ZNF547 NPTN PRKCE GSK3A DRG2 LRRN1 DNHD1 AURKA AQP11 CHP2 APBA2 AGA GTPBP2 SHLD1 ZNF627 RAB21 PPP2R1B CPSF1 VTA1 SPIN3 PLD1 POLR1H ZNF608 YIPF6 AHSA1 PI16 POLD2 MRPL36 NCKIPSD PPP2R3B TRIM59 ZNF808 KHDRBS3 TRIM44 ZNF410 UBL7 GOT1 GABARAPL1 MRPL46 APH1B DOC2B POLR3F CNP ZNF7 PEDS1 RBM23 CTDSP1 STX3 ZNF222 EAPP ZNF488 RNF8 MVB12B FBXO45 CENPV LGR5 KIF19 GABRA4 PAK4 MBOAT2 NDUFS4 NR1H3 ATG5 WSCD2 C21orf91 ZFHX3 CCDC82 ENDOG PPP4C SH3BP2 PLEKHA5 ZNF12 GLRA3 DTX3 ZNF532 SYT11 SS18L2 MORF4L1 KLHL22 IDS TAFA2 IRS1 NFU1 EEF1AKMT4 PHOSPHO1 PNISR THYN1 SUPT3H BID MRPL11 SLITRK2 HDAC3 KNSTRN VPS72 TMEM144 RPF1 TGOLN2 SYNPO2L TOR1AIP1 RAF1 PMS1 WDFY2 ARMCX3 PSMC5 ZNF304 HMBOX1 SLITRK4 COPS3 PRKCSH KCTD1 SYMPK CHDH APOO DNAJC28 BBX NHLRC2 LIFR MPG BOK CDH2 TBC1D10C CLCN1 CPM HHIP PARVB MRPL39 GNPDA2 PDIK1L NELFA ACADSB GSAP PTGR1 RNPEP ARG2 PIP4K2C UQCR10 EIF1AX CD164 ANKRD50 B4GALNT1
Column: mmc2.xlsx-TableS13_Pattern_D_Gene-MyList
Caption: Supplementary File 2

Genes (246): FBL HDAC6 FANCB OPN4 ZNF713 CTTN ZNF611 RCAN3 CNOT9 PNN ZC3H3 BCAR3 COG3 RNF34 RPL30 SP4 SMAP1 H3C3 ZNF772 PCSK2 PDLIM4 HEXB SH3BGRL2 MMP16 PSD CRY1 C2orf15 ART5 EXOSC10 TBC1D20 GINM1 WAS CNTFR WWC3 ZNF286A LCE5A ACVR2A NUCLEOLIN KIDINS220 TNFRSF11B RPS16 UBA7 TESC SLC7A5 RNF138 MAPKAPK5 MX2 EID2B LURAP1 ZFPM1 COX7B YIPF2 PC DENND1C AGTRAP ZNF84 LGALS8 AREL1 RPL13A VCPKMT CDC14C DHRS1 EEF1AKMT4 CIAO1 MYH9 ABL1 BTD ICA1L MEX3B ZNF577 FRS3 TPCN2 KIT CCDC88C TBC1D32 H3-5 RTTN ZRSR2 CES4A LRP12 GEMIN8 POLI CHORDC1 IL26 RALGDS CMTM6 ACR NKTR RNF216 PIGZ SDE2 CCDC7 TNFRSF1A MCM2 CRIPT LBX1 IL18BP MTCL2 ZNF121 FPGS H3-3B NUP43 CARMIL2 STARD8 USB1 YIF1A CSAD GCHFR STAR UBXN1 WDSUB1 SLC25A28 PRSS27 YAE1 TAB3 RPS6 ZNF345 RPS3 P2RX7 RUFY1 GDNF FCHSD2 H2AC11 PNO1 ACVR2B AFAP1 RAB11FIP4 UBA6 DNAJC16 TYMS VASH1 PPP2R3B NYAP2 LARP7 HLA-DPB1 ACAD11 RPS9 CAB39L RPS11 ALG13 METRNL GPAT2 BRINP3 ILKAP DNAAF10 ZDHHC11 ATP6AP2 PDE1C TOMM34 ANKRA2 SLC49A3 H2AC12 STAT5B ACTL8 ARSJ NYAP1 SLC16A13 POT1 ZNF467 SLC35A3 TELO2 SSH2 C18orf54 ZNF331 ATG4C RINL FAM171A1 MORC4 ZNF488 BAZ2B H2BC3 MSH6 KIF22 TLR1 CDC42EP5 TMEM97 MED18 LYSMD2 MOXD1 ZNF554 WDFY1 ANKRD44 PSMD5 NFE2L1 SFR1 STK24 SACK1H DCAF16 SNN SOSTDC1 APH1A MAP4K5 ST3GAL1 ZNF75D GPR153 BLM PDIA6 SHISA6 TRIM28 RGS5 FBXO4 KAT6A EEF1G ENTREP3 CA5A NEK7 ARVCF ZNF551 ZSCAN16 PAK2 ZNRF2 LSM8 HSCB ZSCAN25 EFCC1 UCP2 CCDC92 SMC4 COLQ PLEKHF2 RPS27 AUH SDHC FCSK ZNF462 ABITRAM CDCA7L HNRNPH3 TEP1 TEX10 IFIT3 EPHA7 LUC7L3 FJX1 ZIK1 PFDN6 IRAK2 WDR27 GJB7 ZNF514 IDH3A CAMSAP2 SIAH1 EBLN2 SFMBT1 COPA
Column: mmc2.xlsx-TableS15_Pattern_E_Gene-MyList
Caption: Supplementary File 2

Paper: PMC10628344
